Paper: PMC8848251
Source: Rummagene, which extracts columns of genes from supplementary tables. Genes are given as human symbols even where the study used another organism, and not in the table's order.

Column: Table_2.xlsx-Table_S2-Unnamed_1
Caption: genes and transcription factors was created based on the MS- and RA-associated peaks ( **Table S2**)  Click here for additional data file
Genes (40): ACTRT3, ANKRD55, BACH2, BATF, FAM133B, FAM167A, GATA3, GATAD2A, H2BC15, H3C6, ICOS, IER3, IL12RB2, IL2, IL2RA, IL7R, IRF4, LBH, LTA, MYB, NAB1, PPIF, PTPN22, PTRH2, RASGRP1, REL, RMI2, RSPH3, SH2B3, STAT1, TMPRSS3, TNFAIP3, TNFSF14, TNPO3, TRAF1, TRIM27, VPS37C, ZC3H4, ZFP36L1, ZNF184

Column: Table_2.xlsx-Table_S2-Unnamed_2
Caption: genes and transcription factors was created based on the MS- and RA-associated peaks ( **Table S2**)  Click here for additional data file
Genes (37): ATF3, BACH1, BACH2, BATF3, CTCF, CTCFL, ELF3, ELK1, ERG, ETS1, FLI1, FOS, FOSL2, HOXA13, HOXD11, IRF3, IRF4, IRF7, IRF8, JUN, NFATC1, NFATC2, NFE2, NFIA, NFKB1, NR2E1, POU2F2, POU5F1, RELA, RUNX1, RUNX2, SIX2, SPIB, STAT1, STAT4, TF, WT1
